Paper: PMC12604038 (part 1 of 4)
Gene lists read by software from the paper's tables and supplementary files (Rummagene). Names were converted to human gene symbols, whatever the organism studied; row order is not kept.

Column: pr5c00597_si_002.xlsx-Table_S1-Unnamed_42
Genes (2466): NCBP1, HIRIP3, CYFIP2, APP, DIP2B, DNLZ, STOML2, SEMA4D, CTNND1, DNM1L, HEATR1, SMN1, TCF25, CCT5, ZNF687, PCMTD2, KLC1, RPA1, PTK7, FKBP8, ERP44, MVD, PRDX2, AP2M1, RAB1A, SLC39A7, MDH1, HID1, PYCR1, RPP40, CLEC3B, GMDS, OPA1, TSPAN14, EMC1, KRT10, TUBB, DNAJC2, RAN, TSPAN15, RARS1, GNB2, PCLAF, TACO1, SLC4A7, SYNE2, NAA15, PRRC2C, CPM, HDLBP, TXNDC5, NUCB2, TMEM51, MARCKS, AP2A2, XPO1, IMMT, CDC37, APOB, RBM10, SMG8, GPC1, SCAMP3, LAMB2, SYT1, CD58, CCDC152, EWSR1, PPP2R2A, ARG1, PKP3, EDC4, FREM2, PDXDC1, USP9X, RTRAF, TRIM28, PES1, THNSL2, CUL4A, IMPDH2, AHCY, PRKCD, NOTCH3, CYRIB, STC2, CDH3, TJP3, SLC25A10, NT5E, GAK, SLCO3A1, VPS45, NSDHL, PFN1, EXOC4, HSPA4, H4C1, HSDL2, FDFT1, FXR1, RANGAP1, ACVR1B, NHERF2, DKC1, NOP16, USP32, RAB21, NEDD8, STRBP, H1-10, PTBP3, CDC5L, UMPS, GET4, ANXA4, TRA2B, COG1, PPA1, EEF2, ICOSLG, POLR2H, STAT3, SLITRK6, RPLP1, CBX4, PEBP1, EIF4G2, ARPC3, HLA-A, SMARCA5, PRKRA, CHORDC1, CNPY3, EDF1, NANS, EPHA2, ELAPOR1, GFM1, PPDPF, DNAJA3, GOPC, CASK, EMD, NPR1, ANXA6, CFL1, DDX54, DYNLL1, UBE2L3, EIF2B1, CLDND1, ACTR3, WNK1, NEO1, NHP2, SAFB, LARP4B, SLC30A1, PRRC2A, GLUL, FUBP3, MBOAT7, MCM2, SLC20A1, LIMA1, ELOVL1, CPT1A, FIP1L1, SSRP1, PTPRA, RIPK2, GSDMA, RXRG, AIP, ADAR, ACAD9, BOLA1, CLPTM1, SH3BGRL3, HADHA, PSMD12, SEC16A, ANO6, CSRP1, TMEM205, LRFN3, TUBA1B, ATP13A1, IQGAP1, STARD10, FTSJ3, SNTB2, NCAPH, JAGN1, MAPK3, TSLIG3A, TFG, SRP19, POLR1C, SRRM1, ATP2A2, ACOT7, PPP5C, TOP2A, XPNPEP3, DNAJC7, ZC3H11A, DLG1, EFHD1, C11orf98, THAP4, FNDC1, RPL6, FZD2, ZNF598, LSM12, EPHA1, SF3B3, SLC25A1, RAB25, PSMC3, BID, KRT72, MTPN, PKP1, RBM39, RER1, SFXN1, PSMD8, CCT7, CCN1, PSMD7, KIF18A, RAB31, UBR2, VKORC1, AIMP1, SNRPB2, MYBPC3, ITCH, BOLA2, CKMT1A, CDC42BPB, WARS1, EIF3F, GREB1, LDHA, CNDP2, DHX15, SRRM4, SLITRK4, SLC1A2, SRSF10, ELAC2, HERC2, ACTBL2, PSMD1, GRWD1, RNF149, DDOST, HSPA2, DNASE1L1, RACGAP1, MPZL3, PPL, ADGRG1, HSP90AB1, PPP1R12C, SLC5A6, FBXO6, RPS25, RBM8A, CANX, HNRNPH2, CBX5, NHERF1, HMGCS1, RNF20, COL11A2, WDR33, TOR1AIP1, SLC25A3, THUMPD1, UQCR10, FGFR4, ZNF347, AP1M2, POR, PAXX, PTRH2, KEAP1, ARF4, TXN, FIS1, EXOSC4, LACTB, NUCLEOLIN, RNF114, LLGL1, PGD, IPO7, UTS2, ACVR1, RPS14, MYO1C, DRG1, GNG5, DDX5, PCDH7, CSE1L, RPS20, PSMB2, SLC4A10, TOMM70, ASMTL, SLC26A6, PGLS, NTN1, KRT15, TRIP6, DLST, SHMT1, NOS1AP, ECM1, ATG3, CUL4B, MORF4L1, WDR77, ICMT, MACROH2A1, THRAP3, VAMP7, IRF3, DSC1, ATP1B3, BLVRB, ATAD3B, HECTD3, GLS, ATP2A3, SLC26A2, SHTN1, TUBA4A, RPL19, CPSF7, TRIM23, RPS15, ADAM15, DYNC1I2, PYCR3, AACS, EMC2, CTCF, NCKAP1, TCOF1, TGM5, TMED2, CAPNS1, TMEM40, CDIPT, PA2G4, ATP5PB, ADAM17, MYO6, SDHA, S100A16, GNS, ATP6V1G1, IL4R, SULF2, LYPD3, TGM3, GAPVD1, DIS3, MISP, SLC4A11, SLC29A1, PPM1D, POP1, TBC1D4, SEC61G, CSDE1, VGF, SURF4, EFNB2, TMX1, UBAC2, STX16, LCMT1, ABCA12, PRUNE1, VANGL1, NCOR2, STAU1, PRPF19, PRPF6, OGFR, ARPC5, TSFM, ERBB3, DUT, SLC16A1, IGFBP4, MOV10, SPOUT1, PRC1, KLHL3, YWHAZ, DDX17, SLC44A2, NPEPL1, CYB5B, CHI3L1, PGAM1, PDLIM7, RPN2, DSG2, COX5A, PSMA5, ECHS1, DCTPP1, FIBCD1, ZNF185, KRT4, RPS27A, OSBP, JAG2, IGSF8, CADM1, TGM2, PTPN1, ACSBG2, PPFIA1, TDG, CDK4, NHSL1, ATRN, STMN1, HEXIM1, ZZEF1, MDH2, RBM14, PDCD6IP, FAM120C, DENND4C, HNRNPC, SNU13, ACO1, ABCE1, GAN, MAT2A, SLC25A29, STK11IP, LRRC15, ITGA2, ATP1A1, AKAP8L, MRPS22, ABCF1, GTF2I, RPP30, TOP2B, TPM4, EIF3B, RAB13, DSP, PRAF2, SLC39A10, MAPT, SEC23A, EIF2S1, RBBP4, ARAF, CLK3, TRPM4, GIGYF2, PRUNE2, NQO1, SERPINB3, MAP2K2, KIF15, APOOL, PVR, ACTB, SCAMP1, ZC3HAV1, IGSF9, ZMIZ2, SDC1, SPAG9, BCKDK, ERGIC2, CYB5R3, RPL7A, NOL6, CLASP1, SRPK1, LRRC47, PFDN6, UBA1, SUGP1, ASPRV1, BAG6, MARK2, ARPC4, PLPP1, UBTF, MRE11, BZW2, NCCRP1, PPIA, FLOT2, HACD2, LMNB2, FAT4, TRIM25, OCIAD2, G3BP2, TJP2, XTBD1, USP3, ACAT2, UBE2O, SF1, SNX27, ARPC1A, CUL2, LTBP1, SUZ12, SEC24A, CMPK1, PEF1, GFRA3, DDR1, OSBPL9, PPP1R9B, ESPN, CUX1, INSR, CLIC3, NDUFS3, DCPH1, EPB41L5, SPINT2, CA12, STK24, ARPC5L, PTPA, ELP1, TARDBP, RPS13, NECTIN2, UGP2, NACA, EPRS1, SEZ6L2, JAK1, HNRNPD, ZNF217, MAPK1IP1L, SEMG1, PLS1, VDAC1, TPT1, KRT1, PLP2, SLC31A1, LGALS1, DHX38, NRP1, PAPSS2, SP3, CBX3, KCMF1, CNNM3, PSMC2, TPD52L2, ATXN2, KRI1, NAF1, ACACA, CCAR2, DDX27, FKBP15, NDUFB9, FAHD1, PSMD14, LEP, TMEM9, VPS52, SF3B2, S100A6, MMS19, RAB32, EPHB2, PBXIP1, OXR1, FAU, COPS2, XRCC5, SLC27A3, AP2A1, DAG1, FLOT1, MTREX, EFNA1, SLC1A4, HNRNPAB, GSK3B, PELP1, LMNB1, SRP72, SLC22A5, EEF1E1, SMARCC1, NCAPD2, KITLG, ATP2B1, ATP6V1A, ITGA5, PLXDC2, SUB1, RPL11, ERGIC1, ARK2N, CD2AP, CELSR2, PCCA, IFNAR1, HTT, CTNNB1, LRPPRC, LBR, MPP7, PPP2R1A, RAB3GAP2, ETFA, CWH43, PLK1, TPM2, PLXNA3, PPP4C, TPR, SEMA4B, KANK4, AKAP1, EPB41L1, PSMB5, CDC50A, DNAJC8, PTDSS1, PCDHB13, HTRA2, PPIC, LEMD3, ENTPD2, ATP2B4, SMARCE1, TFPI2, KIFBP, ATP12A, SEMA3B, RTN4R, FARP2, BAX, KDELR1, GTF3C5, PPP1R12A, CDH18, NUMB, COX5B, FAT1, LARP7, RHBDF1, RCE1, USP7, SPTAN1, ZNF326, SNRNP200, ZBTB14, ALDH2, EPHB3, CSNK2B, PHF2, PSMD9, CD47, CNNM2, IDE, TMEM26, UFM1, DHX9, PPP1CA, DNAJA1, HSP90AA1, RPL7, ANKIB1, CALML5, SLC12A7, GDI2, TEX10, PARN, RRP7A, POLR2B, SH3GLB2, TMOD3, SEC24C, KCTD5, GPC6, ANO7, IMPA2, THSD4, MTA2, KRT8, MDK, HSPA8, CLDN4, RHEB, OSMR, TXLNA, DCBLD1, LUC7L3, DNAAF5, LONP1, ACTN1, IRS1, PROCR, SLC12A2, PCDHB16, SCAF11, USP10, TLN1, TMEM43, PAICS, PIEZO1, PAK2, PTPN23, PUS1, ESYT2, GNAI2, EGFR, IFNAR2, FBP1, CD59, CLMB, CLINT1, NARS1, RTCB, SLTM, RAB5B, RTN4RL1, SEMA3E, TMEM178B, POSTN, ULBP3, DIDO1, SEMA3F, SERPINB12, RAP1B, CDK9, TMCO1, ACADVL, SLC2A1, HAL, PPP6C, EDC3, MAGED1, TSN, GPC4, PRG4, RTN4, MCCC1, CRKL, HNRNPUL1, IGSF1, CD63, HADHB, DERL2, PFKL, MMP17, EXOC2, PSMA2, PCBP2, SCUBE2, CNBP, LAMP1, FLNB, SLC27A4, SLC25A6, PDS5A, LYPD6B, ATP6V0D1, CCT2, CLTA, SIN3A, PSMC4, FGFRL1, KHDRBS1, PSMD6, S100A1, ATP5F1A, OSBPL8, FBXO21, LSR, MICALL2, LRIG1, SLC35B2, SREK1, FAM234A, NFKB1, KHSRP, CDH1, HLCS, PCDHGC3, NFKB2, DBI, SORCS2, EPPK1, GTF3C1, VAPA, KRT34, SLC16A2, RPL29, MRPS7, POLR2C, TLK1, ERP29, RPS17, KDM2A, FBL, PRPF40A, ARFGAP2, YIF1A, AMIGO2, WFS1, AP2S1, HNRNPK, ATP11C, NR2F2, SMPD4, DDX56, ZNF207, RAB3GAP1, EEF1D, ADGRL2, SLC9A7, CACHD1, DSTN, INTS1, MYH14, ATP11B, SEC22B, ALYREF, RABL3, SYNGR2, CA2, MAP2K3, LRRC8D, MSH6, PPIG, DCLK1, LARS1, SDC4, TSG101, FRAS1, ACTR1A, CD109, AURKA, RBM47, EIF4H, SEC63, RPL35A, OSTC, TAGLN2, DNAI7, PNN, TAOK2, DBN1, KLC2, ADAM9, DARS1, ELOB, PAFAH1B1, ELP2, CDV3, HK1, RPSA, TMTC3, MRPL49, G6PD, PRKAG1, ARL2, ACIN1, SNRPD1, PC, HARS1, STIP1, PLXND1, RELA, F10, RPL21, ANXA1, LMNA, PSMB1, STEAP3, MGP, PEX3, TJP1, GGH, ACKR3, NDUFS6, TGFB1, TSPYL5, BANF1, HMGB2, AGRN, MARVELD3, PLEKHM2, RACK1, ITPR3, EIF2AK2, DNM2, COPB2, CLCC1, SRSF3, ACTR2, IGF1R, PGM3, BRAT1, PCYOX1, PIP4K2A, RO60, LRRC59, ELAVL1, LAMC1, VASN, MLH1, CMAS, PIGU, TMEM33, NOTCH2, MFF, IL13RA1, PHF6, SPTBN1, NIFK, FAM171B, ISL1, ZNF425, HDAC2, NONO, PRDX1, NME3, DCBLD2, CLTC, MYADM, EIF4G1, PSMC5, TRAFD1, TMEM63B, HMOX2, HNRNPA0, DLD, SPATS2L, ANXA7, MELTF, SUCLA2, APOC3, HGS, YWHAE, TPX2, TTYH3, ITGA6, YWHAG, NELFE, CD81, NGLY1, GOT2, ATP1B1, CIRBP, SRSF1, NOP58, KIF2C, EIF4A1, PDGFRL, PURA, ICAM1, CLDN7, S100P, CNNM4, STOM, MTCH2, RPS29, SF3A2, SLC4A1AP, SON, DTD1, ZBED4, MRC2, IGF2R, NEDD4L, MYOF, SEC13, KMT2D, ORAI1, SEMA4C, AARS1, GRB2, DLAT, NUP98, ARF6, ATAD3A, IPO4, RAB8A, TDRD15, ARGLU1, GBF1, SRPRA, EHD1, PPA2, HNRNPR, MRPS11, SIGIRR, ITGB6, IDH3B, LRPAP1, PLAUR, SSBP1, NECTIN3, DOLK, POGZ, DHX36, MYL6, SHROOM2, PRKAB1, KIF2A, BDH1, LSM2, CTNNA1, DBNL, WRNIP1, NWD1, NIPSNAP1, EPHA3, PTPRU, KIF5B, RPS8, DDX46, RNF213, TIMP3, PPIL4, ITGA3, CTPS1, PACS1, VAPB, RPLP2, DIAPH1, ACTG1, DDX47, SUN1, PCDHB2, ATP6V1H, LMBRD2, SMARCC2, GATA3, ILK, LAMB3, SRPRB, DDX21, RPS4X, LRP8, MAP7, TGM1, ITGB8, PSMB6, MTHFD1, HSP90B1, CAT, CALML3, TUBB1, FXR2, PFDN2, VDAC3, NUP153, GEMIN5, RRM1, RHBDF2, LRRC8A, TRIP13, DDX1, RPL13, KDM3B, RNH1, DECR1, GNAS, HIP1R, TRIP4, PRKAR1A, HSPD1, TXNL1, ECPAS, IL17RA, SLC25A24, FAM50A, SLC7A1, ACTL6A, PSMA4, DDX18, PRPF31, FH, RPL3, GGCT, TARS1, MYO5C, SQSTM1, FLNA, PLXNB1, SFN, LRRC24, RPS23, RPL27A, CALR, CHCHD3, CTSD, PSMA7, C5AR2, LYZ, HCFC1, UGGT1, CERS6, FARSA, RTF2, RPS21, CAPG, IL1RN, PSIP1, OAZ3, ALB, TRAM1, ILF3, TMEM263, RPAP3, PRKACA, PTGES3, ELFN1, MYO5B, EIF5B, HSDL1, U2SURP, RPL32, SNRPE, MT-ND2, AP3D1, ERMP1, RPL27, SLC6A9, EIF3L, RBM12B, CHLSN, MAGED2, UNC5B, FZD1, AKT1, HYOU1, NUDC, PMVK, AHSA1, YWHAH, AP1B1, DNAJC10, EMB, TPP2, HIGD1A, EPHB4, CS, BPTF, ANXA3, SCFD1, ATP9A, DAP3, PGM2, LIG3, CCDC6, EEF1A2, KTN1, CD99, DPM1, EFNB1, PIGK, GPRC5C, SDK1, AIMP2, SMC4, F13A1, AP4E1, RPS18, FBXO22, PTPN12, RAB7A, FNDC10, NOLC1, RPS15A, CIAPIN1, USO1, SPTLC2, ANLN, FAS, UFL1, GANAB, PCYT1A, LUC7L, AZGP1, USP8, HM13, EIF2A, HDGF, RBM17, ZDHHC5, RPS19, ATP6V1C1, TCEAL4, NDUFAB1, NPEPPS, RPS27, ATAD2, CPSF6, ARFGAP1, HSPA5, HTRA1, TNPO3, CD99L2, ECE1, RAB14, ATXN7L3B, STT3A, NSUN2, ANKHD1, HSPA9, HADH, MYH9, RPL36A, JAG1, RPS5, NAGK, DDX24, GPD2, LTBR, SERPINB5, GOLT1B, FASN, HLA-C, CEBPZ, SAFB2, EPN2, ARHGAP1, ERBIN, GTF3C3, KLRG2, CDK5, GAA, NEB, USP2, PPP1CC, RPL4, RFC3, SFXN2, AK3, CDK5RAP3, EEIG1, SLC5A3, SEMA3D, RPN1, CAPNS2, HSPB1, MGST1, RRBP1, DCTN2, PRPF38B, KPNB1, ATG7, PREX1, KRT27, ACACB, G3BP1, TPI1, CHD4, ACBD3, PIP4K2C, TNFRSF1A, NAP1L4, SNRPA1, COL5A1, PELO, CNOT12, SUPT5H, NAALADL2, GFPT1, LAMA3, MCCC2, COPB1, CORO1A, TRIM16, PGK1, TNFRSF21, EEF1G, EIF3J, RPL36AL, CDK1, RAD23B, PRRC2B, KRT78, CREBBP, ELOC, UBE2K, SFPQ, BCLAF1, PURB, PLXNB2, IPO5, MAP2K1, TPBG, YWHAB, ULBP1, LAMC2, PCMT1, ADI1, KRT80, HYAL2, UQCRC1, RECQL, SLC2A10, QSOX1, PTPRS, MSH2, TNNI1, RCC1, PCDHB8, PSMB4, KIF4A, SCRIB, LDLR, TAF15, CAD, CLDN3, KRT18, L1CAM, EIF2S2, PSMD3, EPS15, FBLL1, COX4I1, NPDC1, FZD6, SPATS2, FKBP3, LARP4, ITGB4, NLGN2, AP3S1, ANK3, FBN2, BASP1, PRSS8, DDB1, LNPEP, CHTF18, EPS15L1, PRP4K, CPSF1, ATP1A4, NRIP2, GALK1, PPME1, PDAP1, RABIF, ZBTB7A, SUGP2, ANXA11, RAB35, PSME1, BAZ1B, EPHA4, PPP6R2, SYNCRIP, MBD3, MKI67, IRF2BPL, NOTCH1, SNRNP70, RPL37A, RELL1, LLGL2, RABL6, ADRM1, BUB3, SP1, ATP8B1, MCM3, PFDN5, KIF11, SPINT1, PRKCSH, S100A14, UBR4, GTF3C2, CALCR, EFTUD2, RAB5C, NAPA, PRRT3, APEX1, GBP6, ALDH18A1, BAZ1A, NT5C2, SRP14, HPRT1, VCP, AGR2, ATP6V0C, NUP210, SEMA7A, MICA, SLC37A4, PDIA5, AKAP7, GLOD4, IQSEC3, CORO1B, PCCB, SEC24B, PYGB, NNT, APIP, UPF1, BIRC6, CEPT1, UQCRC2, CDC42, SLC35E1, CISD2, NECTIN1, PKM, PRPF3, CALHM2, PDS5B, ADGRA3, GTPBP4, MEN1, CNIH4, GIPC1, RPL36, ADNP, YEATS4, PDLIM1, DCTN1, FILIP1L, CHMP1A, UBXN1, VLDLR, RUVBL1, BCAM, SEC61B, PHGDH, STXBP2, ISOC1, NUCB1, POF1B, PLA2G4D, JUP, NPY1R, EEFSEC, DSG1, PTPRG, BCAP31, ARHGEF16, SMC3, CLSTN1, SRP68, TCAF2, CACYBP, PSMD13, CCT8, FKBP5, LHFPL2, HNRNPA2B1, SLC25A13, PSMC6, PSMB3, EXOC7, P2RY2, IPO9, RPL8, SLC35B1, DEK, PTPN11, FANCD2, CSK, ARF5, XPO5, CSNK2A2, DHX29, SLC44A1, BORCS6, DBNDD1, PRPF8, PRDX6, FDPS, ATPAF2, ETF1, SFXN4, PDE4DIP, RRS1, HMGB1, PSMA6, EIF3I, TBCD, PCNA, PSMC1, RAB5A, TTN, RPRD2, APLP2, TKT, PRORP, YLPM1, SEC31A, PCDH9, MEPCE, CPNE1, AGAP3, ATP5F1B, H1-0, LPAR2, TNPO1, ADGRL1, SCARB1, CBS, PSMD11, CSTB, GSPT1, USP14, PODXL2, EIF4E, MIF, PSME3, XRCC6, ZC3H15, RPL9, PLCB3, NRCAM, ERO1A, SEC61A1, C1QTNF3, GYS1, CUL3, ANXA5, RPL35, NCBP2AS2, ENO1, IVL, SLC39A14, PSPC1, HEG1, THEM6, CYFIP1, ECH1, TMEM67, ARL6IP5, RAP1A, CD46, PTPN2, MTHFD1L, EEF1B2, ABCC1, DNMT1, CCT4, GDF15, GLRX3, RPL34, STT3B, CNPY2, FAM120A, CASP14, LRP1, SLC7A2, TRNT1, GOLGA2, COX6B1, MTCL2, RBBP7, ARID1A, HACD3, GNPNAT1, GNL3, PODXL, C1orf174, NFX1, ALCAM, C8orf33, CELSR3, NECTIN4, KRT23, RBM25, SLC9A1, MICB, KLC3, RALY, RPS12, ARID4B, PHB1, ACOT8, PROM2, MET, CPSF2, DDX39B, SPR, PAPSS1, RPS2, DCXR, ARRDC1, ZYX, MRPS31, NAP1L1, SLC43A2, PGRMC1, CD151, SLC29A2, COPE, PLIN3, RPS11, PXDN, RHBDD2, NPLOC4, RBM27, TM7SF2, YBX3, DNAJC11, ASXL1, NUDT1, LEO1, ACTN4, BLMH, POP4, RPL18A, GLG1, ZC3H4, ARL6IP4, ATP5F1C, TRAP1, UBA6, FERMT2, SEMA4A, ZW10, MBD2, GPAT2, SF3B1, RCC2, LASP1, ST14, ILKAP, SMARCA4, SMC2, RBM12, SUPT16H, PDIA3, ZBTB43, FKBP4, ATXN2L, SNRPD3, HP1BP3, AFF4, MATR3, OSGEP, RPL12, RUVBL2, ARPC1B, PYM1, GM2A, PLPP2, SLC38A2, CKAP5, CIT, CMBL, DNAJB11, MYO5A, RPS7, MIDEAS, ASS1, PRKAA1, CCT6A, ARL6IP1, ABCF3, RPL23, ARCN1, TRPS1, MT-CO2, HRNR, SND1, MID1IP1, COPG1, SF3B4, SMPDL3B, TMEM165, CFAP46, PGAM5, TRAF2, API5, SLC38A1, DCD, AMIGO1, PRNP, CLU, HTATSF1, MCM5, RPL26L1, SACK1B, ZC3H18, PGAP6, AP1G1, LMAN2, TLR2, HNRNPF, TMEM38B, DERL1, RTN3, KRT79, FUBP1, SEMG2, LAD1, AFDN, MAP4, TMED10, MOGS, PCDH10, RB1, NCSTN, TMPO, ROCK1, UBE4A, STAT1, FCF1, HMCN1, S100A10, PABPC1, TYMP, SPCS2, CLTCL1, JPT1, SLC4A2, RAB1B, GART, PRDX4, TUFM, PAFAH1B3, HACL2, CGN, IL17RC, LTBP4, ESYT1, ERBB2, MRPS9, TMEM132A, UNC45A, FGFR3, PCBP3, ITGAV, ELFN2, FLG, BAG3, U2AF2, ITM2B, RAE1, RCN2, ALDH16A1, CD276, LRRC58, SERPINF1, DSC3, PCBP1, MTOR, NDUFA10, KDELR2, NSF, VTA1, INF2, YBX1, P4HB, TRIM29, HSD17B12, MYH10, KPRP, PLOD2, COX17, NPTN, CTNNA2, SEMA6A, DNAJA2, SCAMP2, SMOC2, RPS3A, SVIL, DENND3, OLA1, NUFIP2, SUSD2, SART1, FABP5, NME1, CD320, CUL1, CXCL12, SEMA3C, SQOR, TIMM50, STAT2, RPL14, SRSF7, DDX50, CEMIP2, MMAB, RPL15, NOP56, FZD7, ZG16B, DOLPP1, CTPS2, BMPR2, H3C15, TRADD, ABCA2, MYBBP1A, ATRX, LMAN1, PICALM, RPL28, CLPTM1L, MAPRE1, ISG15, KRT5, SLC1A3, PTPRK, EIF4A2, SYTL2, PRSS23, EPHA7, CAPZA2, APPBP2, EIF3A, SETBP1, KARS1, SERINC1, PTBP1, LGALS3, SKP1, ORC5, SF3B5, IGSF3, CD55, NCF4, SACK1H, CYB561, TUBA1C, ZNF761, PLEC, BBS9, VAT1, TRIP12, CCDC47, HSPH1, SF3B6, RABEP2, CHP1, LTA4H, AHDC1, EIF5, RET, AKAP8, NUBP2, NXF1, PTGFRN, TUBGCP3, PPP3CA, ANTXR1, IDI1, LAMA5, PCDHGB5, EHMT1, FEN1, EPS8L2, CD9, RPL22, SARNP, DLL1, SSR4, DYNLL2, SEC23B, CAP1, RDX, AP1G2, TOP1, TFAP2C, PDZD11, OCLN, KRT6C, FNIP2, PPIB, UBE4B, CCT3, SMARCD2, FGFR2, SNRPF, TFRC, TACSTD2, RPL26, NPNT, TUBB6, CLIC1, SRRT, MAVS, UBAP2L, PSMD5, THUMPD3, NUP155, LSG1, CBR1, MYO18A, TMEM79, MYO1B, YTHDC1, PCMTD1, RRP12, IDH1, MLPH, SSR3, STX4, SLC16A3, HDAC1, YARS2, NAT10, CKAP4, GRIPAP1, EIF4B, UHRF1, CDC23, ALKBH4, PRDX3, CELF1, ELOA, VASP, DCTN5, MAGT1, TUBB3, GMPS, IL36G, SRSF11, SURF6, COIL, SLC1A5, PLCG1, RPL23A, GNG12, ECT2, KRT9, SERPINH1, EFNB3, KDM4D, AMIGO3, TUBB4A, ABCF2, PSMD2, KRT2, U2AF1, RAP2C, RBM22, ARL1, MCM4, BSCL2, PIGS, CAST, NUMA1, TEP1, DHX30, INPPL1, ITFG1, GRHL2, BRIP1, CD44, NAA25, LPP, RPL18, TIMM29, PNP, SNX1, DECR2, DAAM1, H1-2, NDUFB3, LRP6, COL18A1, TSPAN4, GPC3, UBE2Z, RPS16, ARL3, ITGB1, AHNAK, IFNGR1, DHRS7B, RPP38, HSD17B10, MRPL2, THBS1, RBM15, CLN8, BSG, XPOT, PRLR, SLC39A6, EIF4A3, TRMT10C, PLXNA1, TOMM22, AP3M1, RPL10, KIFC1, SART3, MSN, KRT14, H1-5, AIF1L, MMP15, CAPZA1, EIF3G, MARCKSL1, NGFR, HNRNPH1, NCAM2, ITGB5, ALG5, UBXN7, ADAM10, PFKP, CLTB, C1orf35, SLC6A14, RPS6KA3, MGRN1, GSPT2, S100A11, UACA, DYNC1H1, DDX39A, NUBP1, SBSN, HEATR6, CAPRIN1, SRRM2, PSMD4, SLC9A6, NAPRT, ABAT, TSLIG3B, TRMT1L, KIDINS220, THOC2, RAD21, RAI1, ERH, SLC25A4, LUC7L2, IPO13, ALDOA, TECR, SEL1L, PTPRJ, PRMT5, RPL31, CRIP2, IL6ST, ATP5MG, ALDOC, SCD, SPTLC1, ADAMTS19, SPTBN2, PABPN1, CALU, PFDN4, TRIM33, IARS2, ATL3, PRKCI, PIP, BRI3BP, FXYD3, TPD52L1, ORC6, EXOSC10, PCM1, H3-3A, NOP2, DNAJC13, GIT1, HBA1, HNRNPM, TYK2, TPM3, GPR107, PLCB1, NDUFA9, HNRNPUL2, LGR4, ANKRD50, AIFM1, KIAA1549, PHB2, GAPDH, EIF6, SF3A3, MCM7, TNFRSF10B, SERPINB4, MTDH, SNRPD2, MCMBP, PLAA, COXFA4, FLRT3, IL27RA, PSMA3, ANGPTL4, ACBD5, BCKDHA, TRIM24, OGT, PCDHB10, TUBB8, KIF22, PTPRF, RPL17, SLC25A11, PGP, PCNX3, CYBC1, RPL5, ERBB4, SLC3A2, SULF1, PHF3, USP15, FUS, BAMBI, COPS8, ZNF638, RABGAP1, OTUB1, PAF1, EIF3D, ZNF518B, TNFRSF10A, UGDH, TCERG1, KRT16, PARP1, PXN, NT5C3A, LYPLAL1, GPI, ENTPD8, CKAP2, RPL10A, MGMT, S100A8, WDR47, ERG28, HNRNPU, HSPE1, FANCI, RPS27L, HMOX1, PPP1CB, DHCR24, MUC1, YARS1, SYPL1, PDIA6, PFKM, LRP5, NTSR1, DHCR7, NUP205, KRT6A, GCN1, PDIA4, BTF3, CXCL16, GLYR1, CTTN, FARP1, PLEK, MFGE8, SF3A1, COPS4, ADAM22, S100A9, REEP5, DGCR2, RPS6, ARHGDIA, TMA16, USP5, NPM1, RAB10, COMT, VCL, ACO2, FARSB, PPM1G, PSMF1, APMAP, THBD, MT1X, TSNAX, MTA3, PPP6R3, ATP6V1B2, CADM4, FN1, GPHN, MAN1B1, CORO1C, GSTP1, KRT6B, KPNA4, GPD1L, NIBAN2, DDB2, DARS2, TASOR, MST1R, PRH1, ZMYM2, TMEM164, ABHD12, MYO1D, NUP93, SORT1, FLG2, RBX1, SDC2, TALDO1, TUBGCP2, RSL1D1, PUF60, GNB1, GNAI3, RPS6KB1, VMP1, DNAJC5, COPG2, SLC16A7, CLIP1, VPS8, DDX6, PCDH1, PSME2, C1QBP, PRMT6, ENPP1, XRN2, CAV1, DNAJB12, SDK2, ALDH9A1, SDC3, HSPG2, SLC7A6, RPS24, HUWE1, EVPL, EPCAM, TM9SF3, CAPZB, TOMM40, NSA2, SLC19A1, YWHAQ, DBR1, KRT17, RRP1, CHERP, ADGRG6, TMEM14C, HSPA6, ACAA1, RIF1, UXS1, SMC1A, SGPL1, SLC25A5, CAPN1, CPNE3, KRT19, SLCO4A1, STMN2, RANBP1, SNRPA, A2ML1, VARS1, PSMA1, CLNS1A, MRPL20, COPS3, RPS28, HNRNPH3, EML4, MYORG, RPL13A, NUP85, ACLY, VPS35, RRM2, RBM28, COPA, NMD3, SORD, SHPK, F11R, TLK2, KRTCAP3, GNA13, LGALS7, DPF2, AP2B1, CELSR1, RUFY1, IQGAP3, AP3B1, SERBP1, NTN4, LRRFIP1, MUC16, ZNF148, SENP3, RNPS1, HSPBP1, BTN2A1, IL1RAP, NCAPG, KIF23, NTMT1, RBM33, VRK1, EFHD2, VDAC2, NBAS, CLPX, LYPLA2, TUBB4B, LARP1, TCP1, MPDU1, DAZAP1, STXBP3, CSAG2, EBP, ROBO1, CERS2, PSAP, SSB, CDSN, GPS1, TANC2, IL10RB, ILF2, GSN, ATP5MF, TWF1, SDCBP, FLII, S100A13, PTPRE, SRP9, FAF2, ASCC3, APRT, TOR1AIP2, IARS1, RPL24, MCM6, DPM3, ARPC2, SULT2B1, NUP214, VAV2, FZD5, SPRR1A, B2M, BCAS2, CAND1, CLSTN2, NAMPT, LRP4, CENPF, TREX2, PDLIM5, LRCH3, TUBAL3, BST2, NUDT21, MGST3, PYCR2, ELOVL5, XPO7, KPNA2, LAS1L, M6PR, RPS9, CRABP2, OXSR1, DPY30, GFRA1, APH1A, SLIT2, SNX5, PAK4, HNRNPL, RPL30, KPNA1, MCAM, IDH2, GPRC5A, LPCAT1, RPS3, MVK, STK39, HSD17B4, C1orf159, CACNG4, CNOT1, PRKDC, POLR2A, CACNA2D2, KRT77, MPZL1, SNAPIN, SHMT2, DDX42, EIF2B4, IGFBP5, DDX23, ATIC, HNRNPA3, SCYL1, PRMT1, SLC7A5, PARD6B, STUB1, CROCC, RAB18, SRSF5, CC2D1A, TK1, NRDC, EZR

Column: pr5c00597_si_002.xlsx-Table_S3-Unnamed_1
Genes (1047): VAV2, RAB5A, SF1, ENTPD2, USP10, EIF4A3, HNRNPU, UGDH, LGALS3, HDAC1, RBM39, FTSJ3, CHCHD3, PGLS, YWHAZ, ASMTL, TOMM40, SRRT, SEC61B, H4C1, NPEPPS, EPPK1, LDHA, RPL23A, SMC4, PCCA, ALDOC, ADAM22, CAT, RELA, HIP1R, PAICS, ERBB3, CKMT1A, ERP29, AIMP2, EXOC4, AIMP1, RAN, PRRT3, RPL15, FUBP3, LDLR, FZD6, CACYBP, B2M, CREBBP, PCBP1, GNB1, HYAL2, RAP1A, DDX23, CD109, TRMT1L, RPLP2, EFNB1, PTBP3, DSTN, TMED10, ERBB2, RPL37A, RPL18, RACK1, RAB1B, HADHA, PLXND1, DNAAF5, NANS, DARS1, CLTC, SFPQ, MISP, SLC25A11, PSMC5, RPS3A, RTRAF, ALCAM, RUFY1, MYH14, MKI67, NME1, TECR, HLA-C, ECE1, CAPNS1, SLC27A3, CLDN3, TPR, ROBO1, LMNB2, PDXDC1, SDC4, UBE2Z, MRC2, SDK2, LTBP1, H3-3A, UBR4, ITGA3, RPS17, ADAM9, DUT, DCD, PKM, RPL6, CPT1A, THEM6, LTBR, ADNP, CIAPIN1, SEC23B, ZNF326, BASP1, SFN, MYH10, CFL1, MIF, STT3B, RPL8, PGK1, PTPRJ, HSPH1, CTSD, BRAT1, CBX3, ATAD2, OGFR, LMNA, POLR2A, VDAC3, EEF2, PDCD6IP, SLC4A7, SERBP1, PODXL, PPP6R3, DSG1, IGSF3, DDX46, HNRNPK, SLC25A10, RPS5, TUBA1B, AHSA1, BUB3, TMOD3, DCXR, LARP1, PDE4DIP, USP9X, CAD, PCDHB16, EPHA4, EPHB2, TUBA4A, DHX9, H3C15, PIEZO1, DEK, SCYL1, SMC3, MTHFD1, HADHB, SNRPD2, LAMA5, KLC2, PDIA6, CTNND1, S100A14, MYBBP1A, SLC16A2, RPA1, AHNAK, PLXNA3, TMEM263, SEC61A1, KARS1, ZC3H18, RAI1, TRIM33, RBM15, DHX29, CDSN, KEAP1, SLC6A14, PARP1, SRP72, PSMA7, PCBP2, FUS, RNH1, SLC16A3, KDELR2, VCL, LASP1, NIBAN2, PDIA4, CS, TMEM164, RTCB, HTATSF1, PRSS23, PRMT5, SPATS2L, NRCAM, PFN1, SHTN1, DSC1, EFHD2, MICA, TRPM4, SLC7A1, PDS5B, HNRNPH1, ACTN1, HNRNPM, ARL1, PRKACA, ADAM15, CCT3, SLC16A7, GCN1, PPM1G, ASPRV1, RPS18, EPRS1, XRCC5, HMGB2, PODXL2, PFKL, LRPAP1, MYO1C, RPL7, PYGB, TPBG, SERPINB3, XPO1, DIAPH1, UQCRC2, RPS7, CTNNB1, GART, ESYT1, BCLAF1, PTK7, PHF6, PAPSS2, SLITRK6, G6PD, NRDC, PSMB2, FAM120A, SEMA3C, CCT8, VAPA, JUP, NT5E, DSP, BCAP31, HSPA9, HNRNPA0, NCCRP1, PAK2, EIF3B, RAB21, DBN1, NOTCH1, NCAM2, PSME2, RPL21, CASP14, VDAC1, SLC19A1, NECTIN4, ST14, PREX1, RPL17, ITGB5, PPP1CA, RPS27A, ARHGDIA, NR2F2, CHMP1A, SLC7A2, ATP2A2, DCTN1, EIF5B, DHCR7, HNRNPC, HLA-A, TOP1, PSMA3, AP2M1, DDX24, GDF15, AIP, NSUN2, FN1, PSMA6, RPS23, IMPDH2, NCAPG, UQCRC1, SFXN1, GMPS, YLPM1, SMC1A, VMP1, CAPN1, PSMB4, FASN, GPD2, ACTR2, FAM234A, ABCE1, IDH2, LRPPRC, EIF4G1, SMC2, LSR, PDS5A, ISOC1, ITGB4, LUC7L2, RPL19, MAGED2, SNRNP200, GAPVD1, ACTN4, PSMD2, RAB14, THSD4, FABP5, PKP1, PCDHGC3, DLG1, SQOR, EIF3I, ARG1, RPL24, RPL18A, RPL36, GFM1, CRKL, TRA2B, DNAJA1, ATXN2L, SPINT1, CORO1B, TRIM28, CBR1, SERPINH1, H1-0, NNT, CTNNA1, SULF2, MPZL1, CD44, GEMIN5, ENO1, DDX18, CCAR2, USP32, VANGL1, RAB10, RRBP1, PLEC, PCMTD2, ACTB, SPTLC2, TACSTD2, SURF6, SLC9A1, SLC44A1, ECPAS, AGRN, TRAFD1, FKBP4, PC, CKAP5, CD46, RPS25, SLC39A6, PURA, TUBB3, MYL6, RPL35A, RPL13, XRCC6, SLC44A2, IPO7, TNPO1, EIF3G, FUBP1, EPCAM, RPP30, CD9, ALDH18A1, SUPT16H, PSMB3, FREM2, LMNB1, MDK, INF2, EPHA2, NEO1, ATP5F1B, DSC3, NECTIN1, RPL10A, RTN4RL1, SRPRB, F11R, SSR4, RRP12, RPS19, ACTR3, BCAM, APLP2, PCCB, PRMT1, MUC1, MCCC2, RSL1D1, NPNT, CAPZA1, IL1RAP, ECH1, SLC25A5, ATL3, SF3B5, TNPO3, TMPO, RAB8A, STXBP3, NPLOC4, GANAB, SLC25A24, IGSF1, TAGLN2, CALML5, PTPRS, GNAI3, CLIC1, FAS, SF3B3, NAGK, VDAC2, SF3B2, IFNAR1, TPM4, UPF1, CAPZB, PSMA5, RUVBL1, PHB2, GLG1, SF3B1, HUWE1, MCCC1, IARS1, RIF1, CDH1, TARDBP, SRP68, SPTBN1, PSMD3, SYT1, DNAJA2, EPHB3, PTPN1, AKAP1, BTN2A1, DDX21, RPL29, HSPA8, HNRNPA2B1, ARPC1B, PSMB6, NRP1, NOTCH2, EPB41L5, RPL5, RPL7A, HK1, SAFB2, FLNB, RPS2, CHD4, PURB, PCDH1, CLPX, RPS8, ATP2A3, CADM1, KPNA2, FANCI, ATP1B3, ADAM17, CAST, SLC7A5, ICAM1, MBOAT7, ARL6IP4, HSPE1, ATP1B1, ZNF185, EEF1A2, STOM, DDR1, CAP1, PFKP, HNRNPH2, CNBP, RPS20, RPL3, PPIA, CLU, MSH2, ALYREF, ACACB, GFPT1, UBA1, KPRP, DDX17, CORO1C, TCP1, RAE1, PCNA, SNRPD3, RPL28, CSTB, CRIP2, SLC25A3, ADAR, PTGFRN, SEMA4C, KIF5B, MYO1B, DYNC1H1, SNRNP70, PEF1, ADGRL1, MYO6, UGP2, TUBB8, SEMA4B, UFL1, SLC1A5, VCP, DAG1, TCOF1, CD276, DDB1, AP1G1, AGR2, AP3M1, AP2B1, HNRNPA3, PCMTD1, NCBP2AS2, NECTIN3, SNRPD1, DERL1, SPCS2, SND1, ECM1, PARD6B, LRRC59, RTN4, BOLA2, CSE1L, ELAVL1, M6PR, COPB2, CD55, YBX1, S100A10, RPSA, POP1, GPC1, SEMA3B, CNNM4, LNPEP, CAPZA2, SDK1, HSP90AB1, CCN1, BAG6, MAP2K2, DNM2, ARF6, KIF2C, CTPS1, SMARCC2, KDM3B, SLC3A2, PDLIM7, TUBB, H1-2, ESYT2, RPL34, RPL27, PSMB1, RPL9, PABPC1, PRDX6, ARPC2, SLC35E1, ARPC3, L1CAM, SPTLC1, RPL22, SCUBE2, ITGA2, PTPRU, PTDSS1, TXNDC5, SEMA3F, HNRNPUL1, RBBP7, SRP9, GFRA1, ELOC, ILF3, HNRNPD, CSDE1, RPL4, SRSF7, PPIB, RPL23, BAG3, DYNLL1, HNRNPL, SBSN, HSP90B1, HSDL1, ATP5F1C, CKAP4, WRNIP1, MYOF, ARF5, HSD17B4, GNL3, RPLP1, TNFRSF1A, COPB1, RAB13, PRDX4, ULBP3, SURF4, NPM1, TKT, MMP15, PTPRF, TUBB4B, CCT6A, ARGLU1, PRKCSH, PRSS8, ZC3H15, S100A9, TPX2, SERPINB12, ETF1, UNC45A, KRT18, SVIL, RPL10, ATP1A1, ACACA, CYFIP1, CPM, CD99, CBX5, POGZ, NOP58, RPS21, THRAP3, ENPP1, S100A8, CD59, DIP2B, PRKCD, ELAPOR1, NPDC1, POF1B, DCBLD2, RNF114, FLNA, COPA, PHB1, HP1BP3, FBXO22, RPL36AL, SLC2A1, AMIGO1, P4HB, PTPRG, NAT10, RPS4X, EIF3A, EEF1D, SULF1, RPL26, RPS15A, PRKAG1, PSMB5, ITGAV, NOP56, NUMA1, OCIAD2, HSPD1, TGM3, MYO5C, KIF23, TXN, MARCKS, MCM5, CD81, RPL27A, TLN1, VAPB, MGST1, AP3D1, GNAI2, SLC27A4, ARCN1, TOP2B, FBL, RDX, IDI1, ITGB1, DHX15, MCM2, GNA13, RBM25, LPCAT1, AP3B1, MACROH2A1, NUBP1, VASN, RABGAP1, TPI1, EFTUD2, TOMM70, MFGE8, USP3, PTBP1, MCM6, CPSF7, DLST, PSMC1, AMIGO2, LGALS1, LAMB2, MCM4, LYZ, RABL6, GNB2, ITGA6, SLC38A1, CELSR2, TSPAN15, AP2S1, SLC39A10, EIF4B, PLXNA1, RFC3, EPHA7, PUF60, DSG2, CSNK2B, DOLPP1, RPS14, MTCH2, CALR, SEZ6L2, GPC4, SLC25A6, IPO4, ABCF2, GPC6, EFNB2, PSMD6, PRRC2C, SEC22B, RBM14, RPS11, IGF1R, PYCR3, AP1B1, EEF1G, ABCF1, ZNF217, HSP90AA1, HEATR6, STEAP3, BAZ1B, CA12, RARS1, PRKDC, DCBLD1, NOTCH3, CELSR1, DDX5, EIF4A1, PVR, ILF2, RPN1, HNRNPF, NT5C2, RER1, PGAM5, DDX39A, CPNE3, RAB18, LAS1L, GLRX3, PPP2R1A, DHCR24, PELO, CANX, SORT1, PTPRK, LRRFIP1, S100A11, RPS6KB1, MYORG, C1QTNF3, MTDH, RPL13A, INSR, IFNGR1, IPO5, DLD, GATA3, ADGRG6, COPG1, ADGRL2, CEMIP2, LUC7L3, NMD3, SQSTM1, CDH3, CD151, NONO, CALCR, RPS13, SEC16A, RPL12, CSRP1, SMPDL3B, CCT5, EIF2S1, TUBA1C, KLC1, UHRF1, PSME1, MATR3, SRRM1, EZR, GGCT, TUFM, SDC1, GAPDH, IGF2R, LLGL2, ADAMTS19, SLC12A2, DDX1, DECR1, AARS1, EPHB4, HSPB1, MDH2, NUDT21, ADRM1, SFXN2, KPNB1, CPSF6, PCLAF, ZMIZ2, SPTAN1, CCT7, RPS9, RET, ERBB4, NOP2, ARF4, CDC37, CDK1, CDIPT, ATRN, AHCY, LAMC1, TMX1, ALDOA, MCM7, STAT1, NAMPT, SAFB, FXYD3, LGALS7, PSAP, ATP5F1A, PLXNB2, HACD3, PPP2R2A, TRAF2, SLC16A1, THBS1, MAP4, RPS28, SEMG2, GSN, RAB5C, DPM1, RPS6, MAT2A, RPS16, SCARB1, ELOB, GALK1, RPS12, DNASE1L1, CCT2, PSMA2, CAND1, GTF3C1, BLMH, EPHA1, OXSR1, IRS1, STIP1, RAD21, RPL11, TRIP6, GTF2I, SF3B6, G3BP1, PDIA3, MICB, PRNP, KIFC1, HLCS, ITGA5, ASS1, HSPBP1, FLRT3, ZYX, TPM3, U2AF2, IGSF8, HDLBP, AP2A1, RPN2, YWHAB, YWHAQ, RPL32, PRDX2, DDX6, MCM3, SRSF3, ANO6, H1-10, TBCD, NECTIN2, C1QBP, CCDC47, SLC25A1, TRAP1, PGP, HSPA5, SCRIB, BSG, H1-5, SYTL2, FBP1, SLC25A13, PCDH7, RPS27, SEMA4D, HCFC1, ATP2B1, KHSRP, ADGRG1, TFRC, HSD17B10, RPS24, TMEM132A, RTF2, KHDRBS1, PSMC2, NHERF1, PPP1R12A, PRPF6, RCC2, NPTN, DNAJC7, BRIP1, TCEAL4, RPL14, SF3A1, TOR1AIP1, TRIM25, COMT, XPOT, ADAM10, SEMG1, GAK, PCYT1A, NUCLEOLIN, RPL31, MYH9, TK1, DNMT1, LARS1, SPRR1A, SACK1H, RAB32, STARD10, SMARCA5, GTPBP4, ACLY, XPO5, S100A16, RPL30, PRPF8, CCT4, PCDHGB5, SYNCRIP, DNAJB11, ARPC4, NCAPH, CTTN, OCLN, EIF2S2, HYOU1, PRDX1, IQGAP1, PLXDC2, RPS3, SPOUT1, EDC4, PCMT1, TLR2
